Paper: PMC6062502
Source: Rummagene, which extracts columns of genes from supplementary tables. Genes are given as human symbols even where the study used another organism, and not in the table's order.

Column: 41388_2018_247_MOESM2_ESM.docx-1-Supplementary_Table_2_Primers_sequences
Caption: effects of NRAS silencing was downregulation of the catalytic subunit of telomerase, TERT (Fig. **1**)  Supplemental material
Genes (5): SOD2, UCP2, TERT, GPX1, GAPDH
